Source: Rummagene, which extracts columns of genes from supplementary tables. Genes are given as human symbols even where the study used another organism, and not in the table's order.

Genes (81): CCL2, CXCL13, IL1R1, TNFSF4, CD40LG, TNF, CCR3, TNFSF11, LTB, IL17A, IL1B, IL33, PF4, CXCR5, IL27, CXCL10, FASLG, IL10RB, AIMP1, IL9, TNFSF14, IL10RA, OSM, IL17B, NAMPT, VEGFA, CCL17, IL1RN, CCL3, CCR2, BMP2, CCL1, CCL20, CXCL9, IL17F, CXCL8, CCR5, CCL4, CCL5, TNFSF13B, CXCL11, CCR8, CSF1, IL6R, CCR1, CCR6, IL7, CXCR3, IL9R, IL16, CCL22, CCR10, C5, IL4, TNFSF10, CX3CR1, IL6ST, CCL11, CCR4, IL5, CXCL12, LTA, CCL8, IFNG, CCL24, TNFRSF11B, IL21, CXCL5, IL15, TNFSF13, CSF3, CCL16, CSF2, IL3, IL13, CXCR1, SPP1, IL2RG, CCL26, MIF, IL1A
Column: 41598_2021_89113_MOESM2_ESM.xlsx-Sheet1-Supplementary_Table_S1_Determination_of_relative_expression_of_inflammatory_mediators_including_those_associated_with
Caption: genes when compared to challenge only controls (NoAdj-NoVac; Fig. 4A, left columns, Supplementary Table **S1**)  Supplementary Information 2

Paper: PMC8105325
